Paper: PMC6607050
Gene lists read by software from the paper's tables and supplementary files (Rummagene). Names were converted to human gene symbols, whatever the organism studied; row order is not kept.

Column: ol-18-02-1107.nxml--Gene
Caption: locus to predict possible cis target genes. A total of 13 genes were identified (**Table VI**)  Prediction of nearby cis target genes of MIR210HGRNH1LOC101059906HRASLRRC56LMNTD2RASSF7MIR210LOC143666PHRF1IRF7CDHR5SCTDRD4
Genes (9): ALDOA ALDOC ANGPTL4 EGLN3 NARF NDRG1 PFKFB4 SLC16A3 SLC6A8

Column: ol-18-02-1107.nxml--Hub_genes
Genes (10): ALDOA ALDOC ENO2 GAPDH LDHA PFKFB4 PFKL PFKP PKM TPI1

Column: ol-18-02-1107.nxml--Transcription_factors
Genes (5): BCL3 CDK9 MED15 MED16 PPP1R13L

Column: ol-18-02-1107.nxml--Nearby_gene_names
Genes (10): CDHR5 DRD4 HRAS IRF7 LMNTD2 LRRC56 PHRF1 RASSF7 RNH1 SCT
